Paper: PMC4099268
Source: Rummagene, which extracts columns of genes from supplementary tables. Genes are given as human symbols even where the study used another organism, and not in the table's order.

Column: v1.xml-Table_1-ENZYME
Genes (7): CARM1 H2BC21 PRMT1 PRMT2 PRMT5 PRMT6 PRMT7
